Paper: PMC8869938
Source: Rummagene, which extracts columns of genes from supplementary tables. Genes are given as human symbols even where the study used another organism, and not in the table's order.

Column: cancers-14-00912.nxml--Variable
Caption: The univariate statistics of other biomarkers for RFS and OS are provided in **Table 3**  Univariate biomarker analysis for relapse-free survival and overall survivalERNegativePositiveNEPRECADHER2ARID1APTENL1CAMCTNNB1Non mutatedMutated
Genes (7): PTEN ELANE ARID1A L1CAM ERBB2 CDH1 CTNNB1
